Paper: PMC9207218
Source: Rummagene, which extracts columns of genes from supplementary tables. Genes are given as human symbols even where the study used another organism, and not in the table's order.

Column: mmc15.xlsx-Sheet1-Table_S2_The_212_mRNAsi_were_divided_into_two_clusters
Caption: Supplementary data 15
Genes (192): DYNLL1 DMGDH ALDH6A1 RPL23A DDX49 AP5Z1 TMEM258 BRMS1 ATP6V1F WDR46 GHR RPS19 B4GALT7 PDK4 EPHX2 RPLP0 MCRIP1 ARL2 PSMG3 RPS10 NDUFA1 C19orf25 NDUFS6 ALG3 SLC39A14 MRPL55 BSG EIF3B LSM2 PHPT1 NAA10 ACAA2 FAM50A IMPDH2 RPS16 RPS18 CD320 MFAP3L GYS2 SNRPD2 B3GAT3 CHLSN RPL36A TMEM147 NMB CD302 PKN1 NAT9 ACADSB G6PC1 PLPP3 PGP CCDC167 CYP2C8 LAGE3 PLG SSNA1 SNRPA RASSF7 MAP2K2 UFD1 RPL8 RPL27 DPM2 RPS20 NR1I2 RPSA TMEM101 RPL30 INTS1 NSUN5 TRMT1 GPANK1 COMMD4 FKBPL GIPC1 TLCD4 PAFAH1B3 ROMO1 SLC2A2 OIT3 SELENOM NUDT2 NENF C1RL UQCC2 SHMT1 C1S TAX1BP3 LSM7 NME3 XTBD1 EHHADH GBA3 HDGFL2 FASTK LAMTOR4 HRAS TMSB10 FGFR4 CPED1 TMED9 CPEB3 RPL22L1 CLN3 DUS1L SPSB2 PPP1R14B NUDT1 UBE2M TOMM40 SLCO1B1 ABAT CAT OXLD1 SNRPE UGT1A1 FMO3 SLC38A4 NDUFAF2 SLC61A1 SAC3D1 COPE INHBC ZNF580 RPS7 PCBP4 PDCD5 HSPB1 CCDC124 RPL38 NR2C2AP ARPC1A MYL6B SNRPC MRPS21 GPD1 NME1 GNE PPIA PPP1R35 SMIM29 BHMT GATM TLCD1 RFXANK RPLP2 C19orf53 BCKDHB SEC61G GBP7 RPS21 DRAP1 HM13 POLR2G LSM4 CPSF4 SLC46A3 PFDN6 PMF1 BANF1 ATP5MC1 MEA1 RPS5 EXOSC5 RBM42 MRPS12 RPS27 STX10 RPLP1 CLTA DYNLRB1 SRM ZNF581 NPM3 CDC37 SF3A2 PSMC4 PRKRIP1 YKT6 ANAPC11 RPL7 CUTA ETFDH NFKBIL1 ATP5MF ACSL1 BBLN RPL28 C1R FBL SCP2
